Paper: PMC3042360
Source: Rummagene, which extracts columns of genes from supplementary tables. Genes are given as human symbols even where the study used another organism, and not in the table's order.

Column: mv-v17-469.nxml--Name
Genes (8): CFTR VDAC3 CLCN3 SLC4A4 CLCN2 GAPDH VDAC2 AQP1
